Gene lists read by software from the paper's tables and supplementary files (Rummagene). Names were converted to human gene symbols, whatever the organism studied; row order is not kept.

Genes (10): WTAP YTHDF2 RBM15 YTHDC2 CBLL1 ZC3H13 YTHDF3 VIRMA ALKBH5 METTL14
Column: v1.xml-Table_1-Type

Paper: PMC13563207
